Paper: PMC11951737
Source: Rummagene, which extracts columns of genes from supplementary tables. Genes are given as human symbols even where the study used another organism, and not in the table's order.

Column: 12974_2025_3417_MOESM6_ESM.xlsx-Astrocytes-Antigen_Presentation_Pathway
Genes (97): TLR2, UBR1, RNF7, KCTD7, TRIM9, FBXW10, KIF18A, ASB7, PSMC1, KIF15, PSMB5, STX4, FBXL18, FBXL5, UFL1, MKRN1, ERAP1, CD14, DNM3, CLTC, UBE2Q2, LRRC41, CTSK, RNF19A, SPTBN2, PSMA5, RNF138, PSMD11, TAP2, RLIM, RBBP6, LNPEP, HERC1, ZNRF1, DYNLL2, RBX1, ITGAV, HLA-A, CDC20, PSMC6, ATG14, NLRC5, UBB, PSMB3, LRSAM1, LNX1, SPSB4, SEC23A, KIF26A, KIF5B, PSMD7, NEDD4, RNF213, HACE1, KIF5A, ITCH, RNF34, TUBB3, FBXL20, KBTBD8, TUBB4A, FBXL22, HECW2, B2M, TPP2, CANX, UBE2D1, PSMB6, TLR4, CUL3, KIF5C, CBLB, UBE3C, SEC24A, SKP2, KLHL20, HUWE1, KIFAP3, ATG7, SEC24D, SEC24B, STUB1, TAPBP, SEC61B, ANAPC5, FBXW11, ELOB, HERC6, CHUK, AP2A2, UBAC1, PSMC3, UBE2N, S100A1, BTBD1, ASB18, KLC1

Column: 12974_2025_3417_MOESM6_ESM.xlsx-Astrocytes-IL-8_Signaling
Genes (48): CHUK, PRKCA, MAPK9, MYL9, RAP1A, ITGB3, FOS, MAP2K2, PLD2, PIK3C2A, CCND3, RHOT2, ANGPT1, EIF4EBP1, RAC1, RHOU, ITGAM, PRKCD, FNBP1, CCND2, PLD4, KRAS, PRKCQ, PTK2B, GNG3, PRKD1, MAPK10, PIK3R2, PIK3CA, EGFR, ARAF, PIK3R1, PAK2, GNB1, PLD6, RHOT1, IKBKE, ITGAV, SRC, RHOB, MAPK8, LIMK1, GNG4, MMP2, RRAS, GNAS, RRAS2, MAP4K4

Column: 12974_2025_3417_MOESM6_ESM.xlsx-Astrocytes-Gap_Junction_Signaling
Genes (78): CACNA1G, PLCH2, LPAR6, MAP2K2, SMARCC2, CLTC, GUCY1A2, DBN1, MAPK9, HTR2C, TLR4, TUBB2A, PRKD1, CREB3, GRIK2, CREB3L2, GJC3, AKT2, GRIA3, GJB6, NPR2, PLCB1, GNAS, ACTB, NFKB2, PRKCI, EGFR, PDGFRA, PRKCA, RRAS, PRKAR1B, TGFBR1, TUBB4A, P2RY1, PIK3R2, PLCD4, CALM2, TUBB, PLA2G4A, MAPK1, KCNN3, RALA, RRAS2, KRAS, GNAQ, VDAC2, RASD2, P2RY6, TUBB3, PRKCD, TJP1, GAD1, CSNK1G3, TCF7L1, MAP3K2, SRC, PIK3CA, ADCY6, CSNK1G2, RAP1A, PRKCQ, MAPK10, AKT3, SMAD5, ITPR1, CTTN, DAB2, PLCD3, GJB1, P2RY13, ATF2, SP7, PIK3R1, KCNQ3, PIK3C2A, SKP2, MAPK8, CSNK1G1

Column: 12974_2025_3417_MOESM6_ESM.xlsx-Astrocytes-Myelination_Signaling_Pathway
Genes (81): PDGFA, NOTCH2, FZD10, ARHGAP5, ZNF24, CREB3, ARAF, EIF4EBP1, RAP1A, ACVR2A, ATF2, RALA, CNP, HDAC11, KRAS, WNT3, EGFR, WNT5A, MYRF, PIK3C2A, NFKB2, PRKAR1B, CHD7, PTK2B, NCSTN, PIK3R1, TSC1, OLIG2, NRG1, IGF2R, MAG, CREB3L2, RAC1, RRAS, FGFR3, FZD3, CALM2, WNT7A, SLC2A1, RASD2, FZD5, SOX10, LAMB3, ZEB2, RRAS2, FASN, PDK1, FGFR2, LAMA5, XAF1, LMNB1, PIK3CA, PLP1, FZD4, SRC, SOX8, LAMA3, AKT2, PDGFRA, MAPK1, ITGA3, BMP3, HDAC9, PIK3R2, ILK, NFATC1, DLC1, FZD8, MBP, GLIS1, SMAD5, EIF4E, RAB35, ITGB3, FYN, PSENEN, MAP2K2, FOS, FGFR1, ERBB4, GLI3

Column: 12974_2025_3417_MOESM6_ESM.xlsx-Astrocytes-Glutaminergic_Receptor_Pathway
Genes (80): PRKCI, VTI1A, SCN8A, PNPLA3, SLC1A1, SRC, PRKAR1B, PLCD4, DGKA, GABRB3, NFKB2, AKT3, PRKCD, CREB3, ADCY6, PLAAT3, CREB3L2, AKT2, SCN1A, GRIN2C, CACNA1D, PLD6, CACNA1B, PIK3C2A, SCN3B, GNAQ, SLC38A1, ABHD3, GRM2, PLD2, CACNA1G, GOSR1, ATF2, PRKD1, GRM5, GNAS, CAMK2D, ITPR1, IKBKE, GABRA4, GRIA3, PIK3CA, CAMK2G, PLA2G4A, CALM2, DGKB, PRKCQ, GRIN3A, GRIN1, CACNG3, DGKE, PRKCA, GABBR1, GABRB1, GRM4, NR3C1, CHUK, GLUD1, CAMK2A, PLCD3, PLCB1, SLC1A2, DGKD, PLD4, VAMP2, CACNB2, CACNB4, GRIK2, CACNB3, CACNG4, MAPK1, CACNG8, SNAP25, GLUL, PIK3R2, GABBR2, SHANK1, EIF4E, CACNA1H, PLCH2

Column: 12974_2025_3417_MOESM6_ESM.xlsx-Astrocytes-Axonal_Guidance_Signaling
Genes (136): EFNB3, SLIT3, AKT3, PRKCI, ADAM9, MAPK10, ITGAM, PIK3R2, FZD8, GNAQ, ADAMTS2, SEMA6C, PLXNA1, SEMA5A, ABLIM1, PRKD1, PRKCA, ACE, UNC5C, PAPPA2, SHISA2, FYN, MMP14, SEMA4B, ARHGEF7, EPHA5, NFAT5, WNT3, WIPF1, DOCK1, PLXND1, ACTR2, PLCB1, PDGFA, PARD6A, EIF3F, SEMA4D, ADAMTS20, MMP2, ADAMTS1, ITPR1, EPHB2, SDCBP, SHC1, ARPC1B, MYSM1, SEMA6D, GPC1, MYL9, NTN1, NTRK3, GNG3, RAP1A, GLI3, STK36, PLXNA3, ADAM10, ARHGEF12, RRAS2, CAMK2G, GNB1, FZD3, YWHAQ, SEMA3E, PIK3C2A, WAS, PIK3CA, ADCY6, ARHGEF11, PLCD4, KRAS, PAK2, NRP2, WNT5A, GLIS1, ADAMTS3, EPHA4, FZD10, ROBO3, ADAM12, WNT7A, NTN3, PXN, PRKCD, TUBB2A, CELSR3, GNG11, RALA, EIF4E, GNAS, TUBB3, PFN2, SEMA7A, L1CAM, ITGA7, TUBB4A, HHIP, ITGAV, SRC, SEMA4G, ITGB3, MAPK8, ROBO2, PRKAR1B, PRKCQ, TCF7L1, SEMA3C, ADAM19, FZD4, ILK, PLCH2, KLC1, MAP2K2, ARPC2, RAC1, CAMK2A, EFNB2, FZD5, ITGA3, TUBB, DPYSL5, AKT2, LIMK1, LNPEP, PLCD3, UNC5B, BMP3, SRGAP3, GNG4, SLIT1, MAG, TRPC4, NFATC1, PIK3R1, PLXNB1, RRAS

Column: 12974_2025_3417_MOESM6_ESM.xlsx-Sheet5-Collagen_Modifications
Genes (27): TMPRSS6, COL4A1, COL11A1, COL1A1, COL5A3, COL4A5, COL4A2, COL23A1, SERPINH1, ADAMTS2, MMP15, COL2A1, COL24A1, LOX, PLEC, LAMC2, COL5A1, TLL1, COL9A3, COL9A2, COL4A3, COL18A1, FURIN, COL6A2, COL5A2, ITGA6, COL1A2

Column: 12974_2025_3417_MOESM6_ESM.xlsx-Sheet5-CREB_Signaling_Pathway
Genes (106): GPR22, TGFBR1, GRM8, INSR, PIK3R3, PLCZ1, GPR17, EP300, ADGRF1, NMUR2, ADCY5, CCKBR, ADGRA2, PRKCQ, CACNA2D4, CACNA2D3, CACNG8, CREB3L1, ATF2, RHO, CYSLTR1, PRKCA, ADGRG6, GRIK5, NPY2R, FZD10, GPR153, NPY5R, GPR161, CYSLTR2, NPBWR1, ADGRF4, OPRD1, ADGRG1, GPR132, PIK3C2A, PTAFR, GPR146, GPR149, CACNA1G, GPR61, OXTR, ADGRA1, ADRB1, CHRM2, LPAR1, FGFR3, HTR2B, RXFP3, GPRC5C, CACNA1F, PDGFRB, GRM7, FZD4, CAMK2D, PIK3CB, GRIK2, NPFFR2, GPRC5A, POLR2B, CACNA1E, GPR101, CACNB2, PRKAG2, ADORA2B, CREB1, GRIK3, ADCY2, GPR26, GPR55, ADGRE5, FGFR2, CELSR3, CHRM1, GRIN2B, GPR176, ADCY4, NTRK2, GHR, PIK3CD, GNAQ, FLT1, IGF1, LGR5, FZD3, FPR2, CMKLR1, GPR83, CACNG4, VIPR1, MRAS, EDNRA, CASR, ADGRF3, GNAO1, S1PR2, GRM3, GRIN2A, CELSR1, LTB4R, CACNG5, CAMK2B, GRM4, TAS1R2, ADGRG2, CXCR6

Column: 12974_2025_3417_MOESM6_ESM.xlsx-Sheet5-Extracellular_Matrix_Organization
Genes (53): TTR, TLL1, DMP1, ADAM8, LAMA2, HAPLN1, COL4A5, COL2A1, ITGA9, DMD, ADAM19, COL5A1, LAMC3, COL4A2, COL6A2, CAPN8, ADAM12, TNXB, NCAN, LAMC2, COL5A2, COL18A1, NID2, LAMA5, COL9A3, VCAN, LAMC1, SCUBE1, CAST, COL4A1, COL9A2, ITGA7, CAPN11, DDR2, IBSP, COL11A1, CAPN13, DSPP, COL5A3, COL1A1, COL1A2, ADAMTS18, FBN2, TMPRSS6, LAMB1, TNN, COL4A3, MMP15, NID1, ITGA6, CAPN1, CAPN2, PLG

Column: 12974_2025_3417_MOESM6_ESM.xlsx-Sheet5-G-Protein_Coupled_Receptor_Signaling
Genes (124): PAK3, OPRD1, MEF2D, ADCY2, PRKAG2, NPY5R, GPR132, SYNGAP1, PDE12, CASR, MEF2A, KCNN1, MYLK3, PDE4B, ADGRF4, GPR153, GRK5, MAP3K11, FOXO3, PIK3R3, GPR146, S1PR2, ADCY4, NPBWR1, GPR149, RGS12, PRKCA, BRAF, CHP1, CREB3L1, CHRM1, GPR161, GRM7, GPRC5A, ADGRF1, PDE7B, CCKBR, AMOT, PDE4A, GRK1, NMUR2, GPR26, CELSR1, GRM3, PPP3CB, GNAQ, DUSP1, RHO, CMKLR1, GRM8, TTN, ADORA2B, RAP1GAP, ADGRG6, CNGA3, LPAR1, MAP3K10, DUSP6, PDE10A, RXFP3, PTAFR, GNAO1, FZD3, GPR22, ADGRE5, GPR17, OXTR, MAP3K6, FICD, MAPK10, GPR61, NPY2R, ADCY5, CAMK2B, PIK3CB, MRAS, PDE1A, VIPR1, ADGRG1, FZD4, GRM4, NPR3, ATF2, TULP2, PDPK1, NFAT5, FZD10, PXN, GPR101, SRC, PAK6, ADGRA2, EDNRA, GPRC5C, CHRM2, PDE4C, ENPP6, TAS1R2, HTR2B, PIK3CD, FPR2, LGR5, ADRB1, CELSR3, EYA2, CYSLTR2, ADGRG2, GPR55, PIK3C2A, CREB1, LTB4R, CYSLTR1, GPR83, HCN3, CXCR6, ADGRF3, ADGRA1, ELP1, GSK3B, PPP3R2, GPR176, CAMK2D, YAP1, NPFFR2

Column: 12974_2025_3417_MOESM6_ESM.xlsx-Sheet5-Glutaminergic_Receptor_Signaling
Genes (70): GPLD1, ADCY5, SLC7A11, PLA2G4E, CAMK2D, PPP3R2, GRIK3, DGKH, DGKK, GABRB3, SLC17A1, PLB1, CACNG8, KCNK3, GRM4, PRKAG2, SCN10A, PLA2G4C, GRIK5, CACNA2D3, DGKG, GRM8, PLA2R1, SCN1A, SCN7A, CACNG4, PRDX6, CACNB2, PLCZ1, SRC, PNPLA3, SCN4B, SCN3A, PRKCA, GRM3, ADCY4, PRKCQ, CREB3L1, CACNA1E, GABRQ, GRIN2A, GABRE, GNAQ, GRM7, ADCY2, GNAO1, GLS, CACNG5, CAMK2B, PLA2G4F, GRIN2B, PIK3C2A, SLC1A7, PIK3CD, SLC38A3, CHP1, SCN2B, ATF2, CREB1, CACNA1G, PIK3R3, SLC1A1, PIK3CB, CACNA2D4, PPP3CB, TRPM1, CACNA1F, GRIK2, SHANK2, DGKQ

Column: 12974_2025_3417_MOESM6_ESM.xlsx-Sheet5-S100_Family_Signaling_Pathway
Genes (126): CELSR1, MMP17, FZD4, CAMK2D, CACNG5, OXTR, GPR149, ESR1, CACNA2D3, MAPK6, CASR, PIK3CD, GPR101, VCAM1, IQGAP1, ADGRF4, CMKLR1, GPR17, GPR176, CYBB, CYSLTR2, HNF1A, GRM4, ADGRG1, PLCZ1, CREB1, MAPK15, ADGRA1, GRM7, NPFFR2, ADRB1, MAPK4, PTAFR, CACNA1F, GPR132, GPR161, HBEGF, TCF7, LTB4R, VEGFC, CELSR3, SCN10A, PRKAG2, PIK3R3, GPRC5A, FZD10, NPY5R, VIPR1, PRKCA, ADGRF1, CACNA1G, STK38, CACNG8, ADGRE5, WNT16, OCLN, RHO, GPR146, CACNA1E, S100A3, IRAK4, PLA2G4C, LPAR1, AHNAK, PIK3CB, GPR22, S1PR2, NTRK2, NPY2R, RXFP3, FGFR3, NOX4, GPR26, GPR55, CYSLTR1, IRAK2, CASP7, NPBWR1, OPRD1, CHRM2, ADGRF3, CAMK2B, MAPK10, SMAD2, ADGRA2, GPR153, GSK3B, S100A6, CCKBR, SRC, BRAF, GPR61, CACNB2, ATF2, TAS1R2, GPR83, PLG, ADORA2B, NAPSA, EZR, CXCR6, FZD3, GRM8, FGFR2, GRM3, MMP15, EDNRA, WNT11, TRAF3, CACNG4, ADGRG2, PLA2G4E, NMUR2, PRKCQ, GPRC5C, ADGRG6, FPR2, CHRM1, WNT7A, PLA2G4F, LGR5, PIK3C2A, HTR2B, HIF1A, CREB3L1, CACNA2D4
